Paper: PMC12574699
Source: Rummagene, which extracts columns of genes from supplementary tables. Genes are given as human symbols even where the study used another organism, and not in the table's order.

Column: Supplementary_Data2.xlsx-Table_SI-Table_SI_Differentially_expressed_genes_between_ACC_tissue_and_normal_tissue
Genes (2420): LENG8, CDK11A, SCUBE3, EDNRB, PRR33, FLT4, CXXC1, UBA5, TNFRSF14, SLAIN1, RELCH, VEZF1, RALGAPA2, PARPBP, BGN, NDRG2, CCNB2, RCBTB1, PAN2, PNLIP, FHL5, CELF6, DCN, CYBRD1, LOXL4, DHRS11, HTR2B, CIITA, TNFAIP2, ABCA10, NRP2, MARCKS, C7, ENC1, RGL2, ROCK1, IGSF11, IMPA2, HHIP, IRAK3, ANGPTL1, SEMA6A, NGEF, PAX8, ZC3H7B, HK3, CFB, ID1, MSR1, HSBP1L1, SFRP2, RCN3, STAT3, TEAD3, TRIM54, ITIH3, F13A1, SLC7A2, CPE, NID1, CLASP2, SLC25A27, REG1A, BUB1, GIPC2, FECH, RABL2B, UBE4B, CALCOCO2, RASGRP2, SLC23A2, TMEM108, ZNF449, SCG5, L3HYPDH, PEG10, BRINP2, HSD11B1, DOCK9, AURKA, RARRES2, HHAT, PTTG1, CMC2, SRSF5, PAQR4, TRIM62, SUGCT, ZNF655, SYTL4, L3MBTL4, KGD4, SKI, PON1, LIPF, THOC3, KLHL17, FAM153A, LIFR, ST14, BEST1, CACNA2D4, SLC1A4, AP1G2, SPNS3, PSD4, CSAD, OGT, NLK, PLA2G2A, SCPEP1, NCAPG, MINK1, ARHGEF10L, KIF5C, WAS, MCF2L2, SPATA13, BOC, SHISA8, GINS2, PGGHG, B4GALNT3, ERN1, C16orf86, FGR, CBLN4, GALM, MMP2, RNASEH2A, ELP1, KIAA1217, PRICKLE4, SCART1, CCL14, MYO19, LY6E, BOK, MAN1A1, TBC1D5, CYP11B2, PLA2G4B, FPGS, SQOR, PHPT1, GRK3, CTTN, NAALAD2, ZDHHC21, PARP9, TAMALIN, SAA1, ANGEL1, MRPL51, HOPX, MYO1C, CEACAM19, ABLIM1, CDK20, NEB, COL12A1, PRPF38B, PET100, WDR27, ACO1, NR4A2, DDI2, HOXC10, MEGF6, TTC7A, LILRA2, CARD10, DOK2, FOXL2NB, CAND2, RUFY3, NPEPL1, NDC80, PARVA, KCNN2, EFEMP1, PLSCR4, NT5DC1, ACCS, FUBP1, CATSPER2, COL26A1, GDPD5, ZZEF1, H2AJ, HACD1, EHD3, CCL2, ITGB2, TMEM59L, PATL2, PBX1, MIB2, APBB1IP, PTPN7, H3-7, LUC7L3, DYNLL1, LLGL1, EMB, RFX7, BABAM2, UNC13D, KRT4, AGAP4, ANK2, LRRC61, CNN3, HNRNPA1L3, RAB34, SLC11A1, PLD1, CCL21, JAKMIP2, DNHD1, GPER1, AKAP12, SAMD11, AP3B2, MATCAP1, FSTL1, SKAP1, ROBO3, UBE2G2, NFAT5, PTPRE, SSR4, LIG1, ZNF439, ADCY6, SALL2, SLC25A35, CD302, UBP1, TARBP1, CD38, CRYAB, UCHL1, PCSK7, SLFN12, DNER, CLCN6, HSH2D, ABO, LMOD1, GRTP1, IRF5, BAZ2B, OGG1, ADAM28, MEDAG, PLIN2, MCF2, BCAT1, ADAT2, ALPL, CCDC142, SLCO2B1, ACKR3, PAQR5, TSPYL1, SLC30A3, ADAM33, MFAP5, FLYWCH2, THBS4, ARFGEF2, ACKR5, TMEM252, GCLM, MYSM1, DLG5, FOXM1, KCNQ1, RBM26, CENPH, GPX3, TMOD1, PIK3C2B, SOCS3, BIVM, VSIG4, PTGIS, PAH, HAAO, CCDC93, PLEKHO1, SIGLEC9, ASH1L, REC8, SH3TC1, TMC6, ZNHIT1, GCOM1, CDKN1C, NPM1, NFKBIZ, ACKR1, TP53I3, TNK2, CD248, LHFPL6, OSBPL9, EVI5, WDFY2, TCEAL2, PCLAF, ITM2A, TAGLN, NANS, SRSF11, PLEKHM3, ADAMTS10, TFF3, PRELID3A, ECM1, SUSD1, CELA3B, RPL39L, WSB1, FADS6, PRRT1, ALCAM, SGPP2, CXCL2, MT-ATP6, ELMOD3, PAGR1, KREMEN1, MB, LAIR1, NLGN4Y, ANTXR1, NKTR, COX7A1, ADAM22, CHLSN, TMEM80, CELA1, KRT13, RPH3AL, NPY1R, CAB39L, DOP1A, MFAP4, NFIA, MUC1, ATP10A, ABCC3, PDGFD, VEGFD, RALYL, MUSTN1, SYNGAP1, SCN7A, AKR1C2, SHH, ARHGEF5, ADAM9, PMP22, ACAA2, SULT1E1, WNT11, EVA1B, MAPK13, MS4A14, HOXA11, PLCB2, SETD5, LAMB3, ACOT2, TMBIM4, NEFL, PTCH2, MACROH2A2, MICOS10-NBL1, APOL1, TMC8, VASH1, CERS1, AVPR1A, MTA3, ARHGAP32, ODF2L, CENPF, SLC13A5, DUSP26, PTPRB, CHPF, IRAG1, ISG20, LYN, UNC93B1, INPP5B, CCL23, FLCN, NOMO2, ACTR3, CKM, RIMS2, AKR7A3, IGFBP6, ZFY, GSTM5, ABCA8, LRIF1, EGFLAM, NICN1, SLC26A1, SMIM10L2B, ATP8A1, ERGIC2, TPP1, MRPL54, ZNF185, ZP3, RTN4RL1, FAM20A, ZNF436, PDGFRB, TRPV1, SNURF, LCMT1, COX7B, CTRB2, TINAGL1, ELOVL4, CDKN2D, CREBZF, NISCH, COQ8A, PTPN14, MMP23B, TGFBI, GK5, RFXANK, DOCK2, ADAMTS1, RASSF5, CNTNAP1, CCNE1, RERE, UBE2S, STRADB, ACACA, BOLA2, LILRA6, CCDC40, RGS11, PYGL, ATM, HOXA6, TMEM26, TLR2, RASA4, PRSS2, TMCO6, RPS4Y1, NBPF12, PGM3, GXYLT2, HS6ST1, PROK1, S100A1, DNALI1, RHBDF1, TOGARAM2, ARFGAP3, RNF217, HIGD1B, ERV3-1, NPTX1, CNTFR, DEPTOR, DIXDC1, EDIL3, LRRC39, FOS, RORA, PID1, AHNAK, MAPK12, TMEM200B, ADAMTS2, SLC44A4, PVALB, KCNK1, PGA4, TUBGCP6, SRRM1, FERMT1, ECRG4, CPXM1, DEPP1, PCOLCE2, ENG, SF1, MAGED2, ABCA9, BAHCC1, REG3G, OLFML1, FPR3, SPON1, NGFR, NAV3, YARS1, TLE2, PRKACA, PPP1R12B, KIF17, SIDT2, MRAS, LAMA2, ALDH1A1, HOXB3, AGBL2, SFI1, ZNF431, PHKG1, TCTA, HEPH, GIMAP6, CCNL1, TTYH3, TESC, C14orf180, HFE, MEIS1, GALT, IFI35, ST6GALNAC5, SNRPB, CD163, SRGAP3, BCL6, PDPN, PIK3IP1, HMGCR, MYZAP, NEDD4L, LPCAT3, RNASE2, LRRC8D, TSTD2, ARHGAP27, VWF, RASD1, PRRT2, FPR1, DAAM2, MPZ, TMEM138, LYZ, CLK2, FAM20C, SEZ6L2, MBP, NDRG1, VAMP8, PTGIR, PTCD3, F3, PFKFB2, STAB1, BICDL1, ACADL, BANK1, THEMIS2, RMDN2, KCTD14, ADCY5, B3GALNT2, DNAJC12, FBXL16, CHD7, ZNF117, CORO1A, PNMT, HOXB2, FCN3, EIF3C, SNTB1, MDFIC, DES, TDRD10, SPATA6, ARRB1, IRF8, CDKN3, IFITM10, TIMP4, LXN, ID3, FABP3, NPIPB15, SAPCD2, TMEM63A, ABLIM3, ADAP2, PODXL, DUSP2, IL10RA, PLEKHA4, FOSL1, SLAMF8, MZF1, PPIP5K1, UQCRQ, LILRB2, MS4A7, APOD, RNPC3, DMD, PLCH2, PLD2, CDCA4, FEZ2, ITPR3, MMP11, CFLAR, KLK4, SYNJ2, ACTG2, PTGES3, NKAIN4, FMOD, RENBP, DOCK4, ZACN, HOXC8, SNRPF, SIGLEC14, PDK4, PFKFB4, ARHGEF28, ZNF367, EGFR, NCAM1, THOC1, RACGAP1, MICAL3, GASK1A, ITGA10, ZSCAN30, DBH, ZNF783, FTSJ3, MT3, RHOU, C3orf18, AADAC, SHANK3, ITGA7, KIFC2, MYO10, SCIMP, NKAIN1, MTMR11, SORBS2, DPYS, PTPN21, CRISPLD2, TLR4, SULT1A2, CWC25, BTNL9, PJVK, RETSAT, NR2F1, PNPLA7, PARM1, UVSSA, ERBB2, GAREM1, WHRN, GADD45GIP1, DDR2, TNNI2, REG3A, CFAP44, SVEP1, AXIN2, PLIN1, MAT2A, ITGA3, TSPYL2, AMPD3, LIMCH1, HIBCH, KIF1C, RDH5, ITGAM, VILL, AKR1B10, TH, MAPK10, ALDH1A3, DENND2D, LRFN1, IL32, CAPN2, THTPA, PROB1, RASGRP4, KANK3, TROAP, PHC1, MYH14, STK36, AGAP9, PKNOX2, ITIH4, RASAL3, CTDSP2, PAM16, SHC3, INPP4A, RBM5, CABP7, SERPINF1, SIGLEC10, ARMC9, C1QTNF1, SEC31B, TEAD2, CGNL1, PSD3, SVIL, FGD2, SLC4A3, TNFSF12, TGM2, CYTH4, SLC4A11, CDCA3, SOCS1, CYP4F11, TUBG2, ZNF662, EPB41L3, EPHX2, IL33R, SLC2A10, SATB1, ACTN1, SLC45A3, SLC39A8, SZT2, CBS, CNR1, DUOXA1, TNS3, SHC1, ABTB3, PDLIM4, OSMR, NBEA, MFN1, CPSF7, TM7SF3, IL33, NEK7, MT1M, SARM1, PEX11A, C5AR1, EGR1, BTBD19, ARPC4-TTLL3, DPP10, KIF13A, DDX5, ARAP1, DMPK, TAF1C, RARS2, LYRM9, RERG, RBM17, MUC20, PLTP, RDX, SDC1, CACNG1, DDIT3, REG1B, ADCY7, SLC7A6, PHKA1, RAB27A, EGFL8, APBB3, PLAT, COXFA4L2, FGF11, BTN3A1, NR2F2, SLC16A4, GAS2L3, RSAD1, BEX1, NPIPA5, LTBP3, NDUFS4, EGLN3, CFAP91, MCOLN3, B3GALT4, TSPAN1, AQP11, ATRNL1, ADPRHL1, GASK1B, CDK1, HSPB7, ENAH, DLGAP1, SRCAP, ACAD8, FHL1, BMAL1, DNAJB4, FCGR2A, LGI4, CELA3A, CCNB1, EPS8, COL4A4, ARHGAP4, PDE5A, APOE, USP19, GMNN, TPM2, COL28A1, BCL2L10, LDLRAD4, SACK1D, UTY, OMD, FGF17, ACADM, COX6B1, TBC1D3L, SPI1, BUD23, CYB5D1, PDGFRA, DLX5, CARS2, OXR1, UBC, KLHL3, TNFRSF25, SIRPB2, CIMIP2B, CTNS, C1QC, SLC51A, STING1, PTGER3, ESPN, EDA, CENPM, LUM, FBLN1, KRT5, C11orf96, S100A8, S100PBP, KSR1, ALDOC, C1orf162, SLC40A1, SYPL2, CARF, OGN, ADGRE2, CORO2B, AMIGO1, PYROXD2, CSDC2, LRRN3, KIF20A, NRCAM, CA3, PLEKHH2, ZSWIM5, PLEKHG2, CRHBP, SMIM10L2A, SOX13, AFDN, DGAT1, MELK, SPIN3, CLDN1, SPRR3, LRRK1, TCF21, IREB2, FIBIN, ABTB1, CDK3, RAB3C, AXL, FBXL8, PLEK2, GGA1, NPPA, BLTP1, TNFSF10, PDE4A, ITGA8, GJA1, KRT19, MAPK1, FHIP2B, ZNF276, C3, FAIM2, TMEM39A, IDH1, CFH, AEBP1, SLC37A2, PRR7, PTPRC, GSTA4, ABCA1, CRABP2, ATP8B1, NHERF2, TTC12, SOD3, MAP3K12, MATN2, GLYCTK, CBX7, NBEAL2, ATAT1, FMO5, TWIST1, PDE1A, PLEKHA3, OCIAD2, ZNF692, CYP21A2, CDH12, GBP2, DPYD, RBP4, PLEKHG5, LRG1, CLPS, LY6G5B, COL6A2, LCNL1, CDC42SE2, ALKBH7, TPCN2, GSDMD, RHOD, ACSF2, RNF141, SV2A, RABL2A, MRPL33, HSPA4, TMEM61, NPM2, VWA8, GPSM3, SELP, CLCF1, MMP15, NEIL1, SMCHD1, KDM5D, CSF1R, NRK, S100A10, LRRC8E, ZNF516, TRIM34, SHF, MRAP, INPPL1, GPAM, SLC12A5, CXCL12, DBP, MAFG, VAMP2, VWA5A, NDRG4, GATA3, TMEM100, PRP4K, ADGRF5, ATP6V1F, ZBTB16, VSNL1, ADCY4, GPX8, ACOX2, SLFN5, CELF1, CES1, SNAP25, HOOK1, NKD2, DKK3, KDM4A, SRPX, NABP1, HOXB8, RASL10A, SMTN, LIMS2, FAM47E-STBD1, HIVEP2, PRC1, ATG2B, MT1A, HEG1, PARP14, RPL37, TTC39A, ALAD, COL1A1, GSDME, CSRP2, MAP7, LAT2, CARTPT, SLC25A34, SCARF2, SH3PXD2A, NPY5R, KCNH2, MMP19, RSRP1, CCDC14, NPIPB4, STOX1, JAM2, MLXIPL, EP300, RNF112, AZIN2, DLG2, SYBU, HSF4, HTRA3, P4HA2, CENPW, TMPRSS9, ENO3, TSTD1, ABCA5, ZFC3H1, CTC1, CSF1, SMARCC2, FHL3, KLHL2, SYDE1, CROCC, LIPE, EPAS1, NPIPA2, STARD8, CYP17A1, MS4A4A, BLVRB, PGM1, AS3MT, TAF7, KMT2A, TNFSF13, BCL2L2-PABPN1, METAP1D, MC2R, NCAM2, NBPF1, KYNU, ZNF768, CDK5RAP3, ATP8B2, EHBP1L1, PHYHD1, ARHGEF7, FCGR2B, OSBPL6, SPMIP5, LAGE3, FNDC5, SREBF1, FAAH2, NXPH1, PDRG1, LRRC32, ARHGEF10, CES4A, HBA2, CRLF1, TMEM132A, CMKLR1, EML4, OSR2, AGO4, CD14, FBLN5, ALKAL2, ABI3BP, GYPC, PGA5, TJP2, FAM241B, AASS, GOLGA6L10, TNFSF9, CEBPD, TPX2, SLIT3, ALPK3, NETO2, HPGD, PPP2R1B, DEPDC1B, AOC3, MAPK8IP2, SEMA4B, CEP55, CFAP70, NDUFS2, PMAIP1, MXRA5, INTS3, BLOC1S1, KCNIP2, KANK2, PARP4, GSTA1, WDR59, IL4R, SASH3, TNS1, FAM111A, THBS1, CCDC68, CD33, CNTN6, ZNF69, GPR34, AIF1, MANEAL, PTGR1, IGSF21, ANKZF1, MRI1, ETNK2, FES, ORC6, MRC2, GJA4, LPAR1, CLEC10A, MYOF, HOXD4, CHGA, MTHFR, PEDS1, FCGR2C, TXNIP, FXYD1, NEURL4, DLG4, PCDHGB7, FAT1, CD320, LAPTM5, SLFN11, SLC17A9, NUCB2, MYCBPAP, SLC29A1, USP48, GP2, RNF213, STEAP4, MAP3K5, H2BC12L, MYLK, KCNJ5, SCNN1A, TRIM33, TAFA4, CACHD1, TKFC, TPPP3, ARHGEF25, ETNPPL, TBXAS1, PCDH15, PPM1M, CYB561A3, XAF1, DAPL1, DVL2, RBM25, FAS, C12orf75, GORASP1, COLEC11, FAM163B, TMEM150B, PODN, NYNRIN, NEFH, NFYB, RXFP1, DDX17, CLMP, PAPSS2, LTB4R, DENND4B, VENTX, KIT, ADH1B, IDO1, N4BP2L1, PKMYT1, ACAP3, DOK3, MAPKBP1, APOBEC3G, HPD, LONRF2, PTMS, DPH1, ADAMTSL4, SERPINE2, HCN2, ALDH3B1, MEST, RORC, CREG1, TMEM220, AKT3, GPC3, ANAPC4, GPRASP1, ARHGEF17, KCNJ8, PSMG3, PLEKHA6, HNRNPH1, ZMIZ2, HNRNPU, ATOSA, IL18, GAB1, EBF4, RAPGEF4, SLC6A6, MSL3B, ATAD3B, ISLR, KLF8, THEM4, PHYHIP, PHF11, EFEMP2, PLAC9, SERPINA1, RAB3A, CIMAP1B, PCDH10, L3MBTL3, TNRC6A, PROCR, DNASE1L3, JMJD7-PLA2G4B, CTRB1, RPL41, ANTXR2, OLFM2, PPP1R9B, METRNL, CPA1, GBP3, GGA3, POLG2, GTF2I, PKHD1L1, LIMK2, RNF212, TMEM255B, MTHFD2, ALDH3A2, FNDC4, CAT, GOLGA8R, CALB1, PLCD1, KCNG1, NIT1, MS4A4E, SYT9, SMAD4, DUSP15, MSMO1, CCNA2, SEMA4D, GOLGA8B, TMEM25, LCP2, IL10, ABRACL, BATF2, MAPK11, MRGPRF, PTX3, FCGRT, TMEM176A, TPM1, SLCO2A1, PPDPF, MTA1, ACSL5, TBC1D4, THRB, SPTBN1, NFATC2IP, MYO15B, GABBR1, SFRP4, FCN2, SYT12, MCOLN2, RASSF2, RIC3, ERMAP, ALOX5AP, ZDHHC2, SLC38A2, TLCD5, PCDHGA12, TUB, RANBP10, CD4, AMY2B, EIF2D, CYP1B1, S100A4, ZRANB1, SLC27A6, UBE2T, FCGR3A, UNC119B, CD300A, CORO6, CD63, NBPF8, CDH2, SELENOM, SNX19, AGTR1, EIF1AY, TBC1D2B, CD209, MARVELD1, PLEKHG4, CA9, TMEM37, EPB41, ZBED6, LMO3, FRMD3, MAD2L1, PARVB, PLOD3, OLFML3, TMEM178A, SORBS1, UBL5, SLC16A2, CFD, PRDM2, MARCO, RAD23A, MS4A6A, LRFN4, TOM1L1, PALMD, CYB5R5, GLT8D2, TEK, SPAG9, SCNN1D, SYTL5, BCL9L, DGKA, HGF, SRPX2, IKBIP, CTNNBL1, GH1, TSSK4, FREM1, TMBIM1, PPP1R9A, ALB, PBK, H2AZ1, RRAD, PKD2, EML3, SH2D4A, SYNPO2, COLGALT2, ADAMTSL3, PDK2, DPT, LRFN5, SYT11, SH3D19, OGDHL, CDC20, PILRB, LILRB3, NEURL2, SLC27A2, SORD, HOXD10, AURKB, STON1, MERTK, KRT8, KCNMB4, TTC36, FGF12, CDC42EP4, MSC, FLVCR2, WNK2, CCL13, ORM1, KIRREL1, MITF, EFS, BBS4, SRRM3, EVC, CELA2A, HMGB2, CDK18, HIF3A, JAML, GCKR, TENM3, RECQL4, DNAI3, PITPNM1, PLEKHA5, ADGRV1, RPRM, ELOB, SH3BP2, FANCA, GPM6A, SLC2A1, RNF207, TSSK3, OSBP, SSTR2, BBS1, FGFR1, SOD2, SYP, TRO, TNNC1, RMI2, FLRT2, TRIM68, LUC7L2, IGFBP5, TECR, INMT, CCDC9B, ZC3H12A, NAPRT, MTRF1, MAN2A2, LPP, SHE, HIGD2A, NUDT4B, GABRD, STAR, AGRP, LIMS3, MRC1, LSM8, ESM1, CHST6, ZNF384, NT5DC2, SCCPDH, RBMS3, PLCB3, IRF7, BTN3A3, RBP7, IDNK, SERPINI1, ZC3HAV1L, CNTN1, EPN3, RAMAC, RAMP3, NANOS1, SEMA3B, ARRB2, ERMP1, HMGCS1, DNM1, PLA2G6, NFASC, PLN, CCDC57, CD82, MGST1, RASA4B, HIC1, RHBDD3, CITED2, NXF3, PABPC1L, PBX3, NLRX1, COX7C, OSBPL5, CD37, SPINT2, AZI2, TIMM17B, FRRS1L, TMEM184A, SIGLEC7, TRIM66, SPARC, IRX3, ARL17A, KAT2A, CCN4, GPM6B, L3MBTL1, CHAD, MOXD1, LPIN3, LTB4R2, NPIPB5, ZNF703, TSPOAP1, TMEM200C, CLHC1, LUZP2, PCGF3, ENTREP1, FKBP1B, WHR1, ANKRD53, MAPK8IP3, PIK3R5, HLF, TNS2, THBD, EPSTI1, SLC44A3, IGFBP3, HAVCR2, CLDN7, GRB14, NNMT, HMBOX1, MBD6, H6PD, TLCD2, LMNB1, CCDC159, GPR162, GPR27, TK1, NAT14, SHB, UBE2C, SMS, PKDCC, RSPO3, DENND2B, FOLH1, LAMC3, TTC39C, NR1H3, ROMO1, C1QB, PLCXD3, BTK, NHERF1, PPP4R1, SMG6, CAMK1, PYGM, CYP2C8, LIMA1, GPR173, PARP6, N4BP2L2, TIA1, NR2C2AP, ABCA6, SNRNP70, EFNA3, ANGPTL2, ARNT, ZNF711, ITGA11, SLC1A5, MTFP1, HCLS1, TRIP6, PEAR1, SLC12A6, LMAN1L, GCNA, PPARA, C1S, LRRC38, TTC14, VAV1, FMO3, CHST15, CACNA1D, ICA1L, STMN1, CYP4F12, DMTF1, C2orf92, NEU3, MST1, KHDC4, NCF2, TIMP3, BEGAIN, SLC49A3, MDM2, TMEM54, DNAH1, TRMT10B, CCNL2, DNAJA4, GGH, MYO1D, KCTD15, MGP, GATM, RGMA, TPD52L1, RGL3, HOXA9, FRMD6, ADCK2, GSTT2B, ENGASE, MBOAT1, CDT1, DUOX1, NDUFA13, C1orf115, PRKCA, HSPA6, IGFBP4, STK32A, SS18, EMP1, ZFAND4, E2F1, MEIS2, ARMH1, TMEM208, VTN, UBA7, SIRAL2, DDIT4L, TEP1, TG, TRIM22, RBPMS, ITPR2, TAC1, P3H3, NBPF26, ARHGAP21, APOLD1, SCN1B, DMGDH, SLC30A10, NUMBL, TNFRSF4, EML2, SLC2A14, PAPLN, KLF5, ISOC2, SHCBP1, ULK2, TAP2, KLHDC8A, DUSP5, NPTX2, ME3, NPC1, LCAT, PLEK, ATF7IP2, RNASE1, ALOX15B, LRP1, ARMCX4, CHRD, MTMR6, AMY2A, IP6K2, GOLGA8A, NDUFB2, STEAP3, CYBB, MRPL22, MBNL2, TEPSIN, TRIM6, CLEC3B, EMILIN2, ZCCHC3, CENPN, MYO1F, CDC25C, VGF, IGF1, PGM5, CAV1, SEMA4G, HK2, MSL1, SMOC2, PLPP3, KLHL4, EPHA2, ATP11A, NMRK2, HDAC10, NBPF11, DCUN1D3, LACTB2, ST8SIA1, ARHGAP30, SPOCK2, GDF15, FAM131C, DHCR7, SREK1IP1, MND1, CD68, DDHD2, KIAA0930, GOLGA6L4, SLC16A9, KCNK3, DDX3Y, RNF150, CDRT4, MXRA8, TOB2, FGFR2, KDM1B, SPTBN2, TRIM3, SPMIP6, RSKR, ITSN2, NPHP3, PPFIA3, GATA5, CDC34, MLLT6, UNC5C, ZMAT1, STAT2, B3GNT7, NADSYN1, ANKRD10, EBP, BMP1, KLK15, SLC26A6, SLA, ZEB2, DSE, PALLD, ANKFY1, KIAA1958, CHI3L1, IL1R1, CYP26B1, CEP95, SGK1, SLC39A3, C3AR1, FBXO44, TMSB15B, RRM2, SHTN1, COPZ2, DACH1, SLC37A1, BIN2, CSRP1, IL18BP, C1R, FDFT1, ZNF76, PNN, RUVBL2, NDST2, GRAMD1A, PPFIBP2, SMOC1, CLASRP, ELL3, PIGL, NCKAP1L, GARNL3, NTRK3, FAM222A, VSTM4, MICALL2, HP, YARS2, HDAC4, MLKL, CYP11B1, STX16, RARRES1, PCDHB5, PLB1, FAM171A1, VWA5B2, COBLL1, SPINK13, CACNB1, LRP10, C2, CASC3, ANKRD23, NOPCHAP1, HMMR, SERTAD3, CCNO, MYH11, EFHC1, RHBDL1, IQGAP2, CTSK, TTC38, TNFRSF12A, KLF2, RGS3, RASSF4, ME1, DYNLT4, ID4, ABCG1, FBP1, HEXD, CYBA, HMGB3, DAPK1, IDS, AFF1, D2HGDH, KIF11, STAT5B, ASF1B, ELN, NEK2, TMPO, RAB31, MDM4, TYMP, SLC35E2B, FOXO6, ZNF558, AP1S1, MINAR1, S100A16, SMG5, CRACR2B, SETD6, TPST2, BTAF1, ZNF532, SERPINB9, ZBTB40, IGF2, NBL1, EPS8L2, STARD13, POGZ, B4GALT6, TRIM45, MTMR3, MACF1, BICC1, SULF2, ADAMTS12, CCNG1, KLHL29, FOSL2, ACSBG1, RHBDF2, CDKN2A, AOX1, PHYKPL, PARVG, VAMP1, FILIP1L, GLUL, ACBD4, PISD, CTF1, SH3BP1, HOXA5, DENND11, FATE1, THBS3, PDE2A, NPIPA1, PAK6, MYO7A, ANGPTL7, ANXA3, BKGD, DCAF6, BCO2, IL16, TRAF1, PLIN5, ZNF493, PTGER4, CPT1A, COL8A1, EIF5, ZNF641, CLCN4, CYP2D7, ZBTB7C, ARHGAP9, LCN12, BIRC5, ADPRH, C2CD2, VMAC, LYVE1, CELA2B, MAN2C1, CENPK, HCK, NRBP2, CCDC82, VAT1L, EZH1, ENOSF1, AK4, SARDH, MVK, SERPING1, B3GNT8, PNMA8B, COX4I1, AKAP7, PHETA2, G0S2, AMH, GSTM2, HSPB8, NBPF3, PTPN23, FSCN1, ATRX, DHRS1, PACSIN3, IGF2BP2, GPRIN1, ACTA1, FEZ1, CHDH, P2RX6, SPON2, TMEM144, SAA2, MYLIP, DLK1, MYL2, PHLPP1, PNISR, KIF4A, RAMP1, AVIL, BAZ2A, GNA14, TRAPPC5, ARGLU1, USP9Y, NLGN2, MT-ATP8, CD36, SQLE, CREB3L1, STRADA, PLEKHH1, ECHDC3, PIK3CD, TYMS, CRYBG3, CYRIA, SLC43A3, FTH1, ACTR3C, SYT7, PITPNM2, CENPV, FSTL3, TMEM63C, CALD1, CYSLTR2, ANKS1A, ATP1A3, USP53, VIPR1, BRIX1, DXO, ATG16L2, ADORA3, IRF6, CTXND1, KIF22, SNAI1, PTGDS, GNB3, SGSM3, ANGPTL4, THRSP, MICAL1, ACSM3, MAGOHB, KIAA1671, STAT5A, TRIM25, PITPNM3, TVP23C-CDRT4, IGSF10, PRPF39, HOOK2, CHKB, ADAMTSL1, NPR2, PSENEN, ZG16B, GOLGA8N, FBLIM1, CLEC5A, PIGY, DLL4, FCGBP, USP13, PGC, YPEL2, TMEM150C, ITGA2, EMILIN1, PDZK1IP1, ISG15, HACD4, RNF208, DENND3, RFX5, EPB41L2, SUSD2, ULBP2, PLLP, ZFP36L2, EMCN, ALS2CL, PDE8B, CKS2, NR2C2, FGF7, ADAMTSL2, CP, DCAF8, TPCN1, NRIP3, TOP2A, UNKL, FRMD4A, ANPEP, TBC1D3B, LILRB4, HSPB2, KCNK2, SLC2A5, NINL, NPEPPS, RNFT2, IL18R1, TCIRG1, CYP51A1, PRTFDC1, AMDHD1, AHI1, CERK, TFEC, EME2, MTFR1L, ZNF622, PFKP, BSPRY, DRC8, GARIN5A, GOLGA6L9, SH3GLB2, TNFRSF11B, SLC25A29, CENPU, NOMO1, TSPAN7, SEMA7A, CHRDL1, KRT1, DIP2A, CLEC7A, ROM1, FNBP4, TBC1D8B, COL4A3, POMC, ZNF83, LTBP4, MAP3K8, LILRB1, CNFN, HP1BP3, GALNT18, UPK3BL1, SLC47A1, LRRN4CL, HEATR5B, LRP3, RBKS, DHRS2, ACSM5, PTH1R, BHMT2, CPT1B, IKBKB, TGFB1, RWDD2A, CD83, GLS, PIK3C2A, FOLR2, FZD5, TGFBR2, FGGY, HINFP, TRANK1, ACADVL, TTLL3, BIRC7, SF3A1, KCNIP3, PBLD, GABRE, ZWINT, SRRM2, BOLA2B, NCF4, PRPS2, KLF13, SSBP2, SELENOW, ESR2, TNNT2, FMO1, PTPN18, AKAP19, IKBKE, PDCD6IP, HSD3B2, C19orf53, CYB5A, TANC1, STX11, CUEDC1, MYC, POLR2A, VEPH1, NEXN, PPP2R2C, FCER1G, IER3, FXYD6, CNN1, SMIM14, MT1G, CSF3R, PTGFR, LPAR6, DTL, MCTP2, RXRA, APLP1, PTK2B, STIMATE-MUSTN1, NPIPB3, CCR1, OSR1, MPDZ, FAM229A, STC1, PARP3, COL15A1, SPACA6, NUF2, VCAN, ZDHHC8, AKR1B1, TOMM34, FMO2, APCDD1, NUDT1, ORM2, COX6A1, PRELP, CCN2, CAPN3, TCIM, ITSN1, WDR86, HSPE1-MOB4, CYB561D1, C1RL, FAM171B, AOPEP, FAM76B, CD84, PLA2G4A, COX7A2, ICAM1, SPATA20, BSG, RND2, PGA3, TTC28, ACVRL1, MYL3, VASN, SYNPO, COL16A1, SCARA3, TIMP2, GON4L, ANGPT2, PWWP3B, MYEF2, PLXNA3, H2AC19, GGT5, YAP1, ACACB, KY, MICAL2, CEACAM1, COX4I2, IDUA, HOXA13, POLR2J3, ZYX, TPRN, PNMA6A, RDH12, ZNF154, CDH13, PRDM5, PLAAT4, CYB561, RAB30, ZNF451, PPP1R35, PDZRN3, SLITRK4, LSM7, CPNE9, ABCB1, FMNL2, CLDN11, S100A9, GAPDH, KCNH8, SIGLEC1, GATA6, IFITM2, DNAJC1, TCF4, SELENBP1, NBPF19, VPS36, FHIP1B, AMOTL2, VXN, APOBEC3B, AMT, SGSM2, TSC1, SAMD3, SCUBE1, GOLM1, ECHDC2, CLGN, GKN1, THPO, VPS52, RAI2, APOC1, DOCK10, AKAP17A, FMNL1, SGCE, ALDH1L1, CD53, ANLN, NMB, PRSS1, MPEG1, KIF7, MIDEAS, TMEM200A, PLA2G1B, LUZP1, AGAP5, ATP1B2, SLIT2, NDUFA12, IL34, PLP1, KHK, TCP11L2, CCDC200, ACAD11, ADGRL2, ADHFE1, ALAS1, MDFI, NDUFS7, RHNO1, INSIG1, CCN1, RIPOR3, GAS7, TOP3B, COL1A2, S100B, SYNE1, RIPK3, CPA4, ASTN1, GPC4, CTSV, HYAL1, CALCOCO1, FCF1, FBXO9, A4GALT, PLXNB1, RAPGEFL1, CYP4B1, FAM13A, CD55, TGFB3, MKNK1, NCBP3, AIF1L, GAS1, MNDA, RBM6, APOL3, GRAMD2B, TARS1, KRTCAP3, WFDC1, ALOX5

Column: Supplementary_Data4.xlsx-Table_SVII-Table_SVII_Differential_expression_of_genes_between_EFNA3_mutant_and_non-mutant_groups_in_AC
Genes (373): ZKSCAN1, GATA1, FAT3, AR, HEBP1, ELP4, RBM41, EBLN2, POC1B, RB1CC1, C1QTNF8, FAU, C2CD4B, DNALI1, BEST3, CLINT1, ECRG4, SCGN, IDO2, TRIP4, ACSM5, PRSS1, TRPA1, RCE1, TRIML2, ZNF480, NAPA, ABHD11, PCDHB15, PWWP3B, NAP1L4, GCSAML, GRM8, TMEM233, PLCXD3, FAM25A, ABRAXAS1, ABI2, PTPRR, TMBIM4, FAM186B, NRXN3, SYT4, JCAD, FRMD3, CHRDL1, PRB1, CRKL, SUCNR1, PCSK2, ZNF417, NFATC2, MOSMO, ZNF350, DPP6, SLC40A1, NLGN1, PITX1, HRH2, GLYATL1, PKD2L2, PFDN2, LRRC70, PSG5, NPAS2, CCT7, WNK3, SLC48A1, GTF3C2, PAQR3, ZNF211, XKR3, GABRP, ADH4, PCDHGA5, SSB, RIT1, KDM3B, PLVAP, FNIP1, ZNF98, COA3, PAX5, DDT, NAPSA, ATMIN, C7, MAGEE2, SPINK1, CHST4, FAM178B, CPA3, PRND, ZNF841, SYNPO2L, ARHGAP17, ABI3BP, PNKD, RTL9, ZNF429, LMTK2, LDLRAP1, ATP6V1B1, TRIM61, SSH3, DGUOK, CELA1, ZNF607, UFC1, TPGS2, ASAH1, AUP1, RIIAD1, FBXO42, ZNF613, HOATZ, MITF, PRLR, DENND2D, MEN1, MON2, RAB1B, ATP13A5, CNTN3, PPP2R1B, PCDHAC1, OR2L13, CPNE4, RIN3, NSMAF, PGGT1B, PCDHGA7, AGPS, RNF39, MTG2, NSG2, MSH6, ZNF461, RNF44, PCDHGA2, USP49, SART1, BGLAP, ATRAID, TENT2, INPPL1, ZNF432, USP9X, ZNF471, RBM46, STAT6, UPP2, LRRC55, TRIM56, MAPK9, SF1, GRK2, RPL32, EMC9, FAM3D, HTRA2, ZNF829, TGIF2, BPIFA2, ITGAD, DNAI7, MIOS, LRRIQ1, ERCC4, INTS14, PCDHGA6, ANKRD13D, ZNF761, OIT3, FAAP20, DPF2, RASSF8, WWP2, FAM221A, SLC50A1, FITM2, PIP5K1A, AKR1D1, IWS1, PIK3R1, BMP2K, GGPS1, TIGD4, APOLD1, GNA14, NLGN4X, TMEM123, MCTS1, SYT10, SELENOP, ERCC3, HECW2, NLRP7, CAMTA1, ZNF615, SLC39A2, FKBP3, GALNTL6, ZNF606, CDCP2, SLC22A5, ZNF814, SHISA3, DMXL1, DNM1L, RAB21, CHRNA6, ENTREP3, TSR2, LCN6, STK38L, ZNF529, PEX5L, CREBRF, UGT1A6, ZNF676, SYNPO2, SLC11A2, CRIP3, DCT, DPY19L3, RPL9, LTF, MYOM3, MYLK3, IKZF4, USP53, GEMIN8, CTSV, BEX5, PCDHGB4, ABCA13, SEMG1, MSH3, ALPK1, RAPGEF6, WRN, CYSLTR2, WDR72, AGBL3, RAB40AL, SCAMP3, HAUS8, WFDC13, CLOCK, SDHAF2, SLC14A2, PRCC, KGD4, SLC38A7, TMEM263, EML1, HGF, SEC24D, SLC5A4, SPATA9, FIGN, ZFP14, ZNF420, DNAI1, ZNF365, BNC2, RNF25, GORAB, PEX14, MSC, LEMD3, DUSP13B, ORC4, C6, SPAG17, EIF2B4, PEX11B, CDKL5, PPARGC1B, SPATA4, MYOZ2, ZNF470, RFX4, NKAIN2, CYP3A4, CTSG, SLC25A37, NPFFR2, GUCY1A2, CLN3, CBLN4, STX5, MROH7, AK5, TMEM267, CCL21, OPLAH, ZNF566, MAP3K11, ZNF75A, CHST5, CASZ1, RIC8A, PNLIPRP3, SAXO6, CCDC92, NAGS, COQ10A, SF3B2, SPG21, MAP3K9, REG3G, NXN, TM6SF2, MAEL, PHAX, PPP1CA, ZNF17, ZNF133, PRRC1, CREBBP, CES2, ARHGAP44, UGT1A7, JPT2, LIMA1, ZNF268, ADGRG1, GSTA2, KLC2, PLEKHA6, SCAI, KMT2D, SKIC3, H1-7, GOLT1A, ZNF565, TSTD1, KCNJ16, SOX2, USP34, ZNF208, EPHB1, UBAC2, FGF7, RGS8, TCN1, GPR4, IL7R, ACKR5, UGT2A3, TRPM8, SGPP2, AZGP1, GADL1, ZNF765, NPAS3, EEF2K, LHX2, FHIP2A, BOLA1, SQSTM1, CEACAM16, GABRG1, EBF2, MAN2A1, FNIP2, KDR, BRD8, STEAP4, RAD52, ZNF366

Column: Supplementary_Data5.xlsx-Table_SVIII-Unnamed_9
Genes (166): TAF4, ZNF575, LPP, LRRN1, GALNT7, JAM3, DNHD1, TCF21, RIOK3, NKAIN2, TAAR9, ADCY8, AACS, OTX2, COL16A1, TBX15, ADAMTS14, BTD, LRRC71, SPTAN1, LATS2, SOCS1, PAK5, WRAP73, GRM3, OCA2, COL4A2, TSC22D4, FGR, PYY, PAX7, MAGI1, TSPAN18, SOBP, FAM174A, DLX5, PTPRN2, TRIM51, TRIM26, ALOX12, MKX, HTR6, DLG2, LMX1B, KIF21B, HES3, USP29, DIP2C, TMEM132D, KIAA0040, VANGL1, AJUBA, RUNX3, MPRIP, M1AP, LRP1, AGAP1, SOX8, PAX5, RBFOX3, TBX2, CLEC12B, ZIC2, TEX35, PIANP, AMH, NKX2-2, EIF4A3, DHCR24, WWOX, PAX6, WNT11, WDR27, BNIP3L, SMOC2, BUB3, PHC2, DEFB132, KRTAP11-1, ARMCX4, B4GALNT3, BHMT, CRPPA, FSTL1, NPAS3, CAPN15, UNKL, TMEM232, CPEB2, USP31, HDGF, PPP1CA, SEPTIN6, ARX, TBX4, RASA3, POU3F3, OTX1, EBF3, PITX2, NFAM1, TCHH, CLCNKB, DAB1, MNX1, ADGRA3, FOXI3, FARP1, EMB, SH3GL1, MCTS1, AGXT2, GJB2, VIPR2, SOWAHA, EN1, OR10A3, RNPS1, HPSE2, PPP2R2B, ZIC5, CYP2E1, SLC12A5, RER1, FBXW5, SHMT2, BEST1, NRXN1, SOX11, HOPX, FGF13, PHAX, KCNMB2, EXT1, CAMTA1, TDO2, SFMBT2, RPTOR, MAGT1, CEP55, PACRGL, FAM193A, NFATC4, PTGER1, TAC1, NELL2, CARS1, PPM1J, ZNF831, INPP5D, TCF7L2, ADCY9, FAM89B, OR52I1, TBX5, KCNE5, NR3C1, CTXN1, PLCL2, RARB, ATP6V1C2, PTDSS1, NR5A2, SLC13A5, CALHM2, ZIC4

Column: Supplementary_Data6.xlsx-Table_SIX-Unnamed_1; Supplementary_Data6.xlsx-Table_SX-Unnamed_1
Genes (40): NSUN7, DNMT3B, NSUN3, METTL14, RBM15B, NSUN2, ZC3H13, TRMT10C, HNRNPC, LRPPRC, TRMT6, NSUN4, YTHDF1, ALKBH3, METTL3, YTHDC2, FMR1, DNMT1, YTHDF3, NSUN5, YTHDC1, IGF2BP1, ELAVL1, DNMT3A, WTAP, TRDMT1, FTO, TRMT61A, ALYREF, TET2, ALKBH5, HNRNPA2B1, CBLL1, TRMT61B, YTHDF2, NSUN6, VIRMA, RBM15, NOP2, ALKBH1
